Source: Rummagene, which extracts columns of genes from supplementary tables. Genes are given as human symbols even where the study used another organism, and not in the table's order.

Genes (384): AANAT, ACADS, ACE, ACIN1, ACKR3, ACO2, ACTMAP, ACTR10, ACTR1A, ACVRL1, ADAM15, ADAM19, ADAMTS13, ADAMTSL3, ADHFE1, AGTRAP, AHI1, AIP, AK9, AKAP10, ALDH16A1, ALOX5, AMPD3, ANPEP, ANXA6, AP2S1, AP4S1, APBB1, APBB1IP, APH1B, ARFGAP3, ARFGEF2, ARL3, ARNT, ARPC2, ARRB2, ARVCF, ATAD5, ATG14, ATP13A2, ATP2C2, ATP7B, ATR, BAIAP2, BBS1, BCAR1, BHMT2, BIN1, BMPR1A, BRD3, BTC, C1GALT1, C9, CAMK1D, CANX, CAPZA1, CAPZA2, CASC3, CASP10, CASP7, CCDC13, CCDC91, CCHCR1, CCND3, CCR5, CD226, CD244, CD40, CD80, CDA, CDK10, CELF1, CEP170, CETP, CFAP251, CFD, CFDP1, CHI3L2, CHIT1, CHKB, CHMP1A, CHRNA3, CHRNA5, CHTF18, CKAP5, CKB, CLU, CMIP, CNR2, COL15A1, CPT2, CRAT, CRBN, CROCC, CSK, CSNK1G2, CSTPP1, CTSB, CTSS, CTU1, CXCL2, CYP4A11, DCP1A, DEGS1, DEPTOR, DIP2A, DMPK, DMWD, DNAJC3, DRAM2, DRC4, DRD2, DSP, DVL3, EEF1AKMT2, EEF1D, EEFSEC, EFCAB5, EGF, EIF3F, ELK4, ENO1, EPS15L1, ERI1, ESR2, EXOC2, FAM13A, FANCA, FANCG, FCER1G, FECH, FFAR4, FGD3, FGD6, FLOT1, FYCO1, GAPVD1, GATB, GATM, GBA2, GCNT2, GDI2, GIGYF1, GIPR, GLS, GNA12, GOT2, GPD2, GPLD1, GPSM1, GTF2A1, GTF2E2, GTF2H1, GTF2I, GTF3C5, HBS1L, HDAC7, HIBCH, HK1, HKDC1, HLA-B, HLA-C, HLA-DQA1, HLA-DQB1, HLA-DRB1, HLCS, HMOX2, HPX, HSD17B13, HSPA4, IGF2R, IKBKE, IL12RB1, ING5, INPP5D, INTS4, INTS8, IP6K3, IPPK, IQCB1, IREB2, IRF4, IRS1, ITGA1, ITIH4, ITK, ITPA, ITPKC, JAK2, KALRN, KANSL1, KAT8, KCNE4, KCNMA1, KCNQ1, KIR3DL2, LAMC1, LBP, LEMD2, LEPR, LIMS2, LIN52, LIN54, LIPC, LPCAT3, LPL, LSP1, MAG, MAP2K2, MAP3K11, MAPK3, MAPT, MC1R, MCCC1, MCM4, MED22, MED24, METTL18, MFAP2, MLLT6, MLXIPL, MMP15, MOCS2, MPI, MSL1, MTCL1, MTMR2, MUC20, MUSK, MYBL2, NDOR1, NDUFS2, NELFE, NEURL1B, NFE2L2, NID2, NME1, NOD1, NOTCH4, NPNT, NRG4, NSL1, NUP133, NUPR1, OPTN, PABPC4, PAK2, PAM16, PAX8, PCGF2, PDE9A, PDGFD, PDLIM1, PFKM, PICK1, PIGQ, PLD1, PLEC, PLXNA1, POLA2, POLDIP2, POLE, POLR1B, POLR1H, POMT2, POR, POU5F1, PPIA, PPP1R18, PPP1R3B, PPP2R1B, PREPL, PRIM1, PRKAB1, PRKD3, PROCR, PRPF4, PSAP, PSEN2, PSMA4, PSMB7, PSORS1C1, PVR, RAB11FIP3, RAB29, RAD9A, RAPGEF6, RAPSN, RASSF1, RBM25, RERE, REST, RGS11, RGS14, RIC8A, RIN3, RMI1, RNF168, RPS2, RPS26, RPS6KA1, RRM1, RRP12, RSRC1, RUVBL1, RUVBL2, SCGB1A1, SEC16A, SELL, SEMA4D, SENP2, SETD1A, SF3A3, SFTPD, SGF29, SGPL1, SIRPB1, SLAMF1, SLC17A3, SLC1A7, SLC38A9, SLC7A6, SLC7A9, SLIT1, SMG5, SPAG1, SPAG8, SPC25, SPOP, SPTBN2, SREBF1, SSH2, ST3GAL6, STAG2, STX1B, STX7, SULT1A1, SUOX, SYMPK, TAL1, TBCD, TESK2, TG, TGFB1, THBS2, THEM4, THSD4, TICAM1, TIE1, TLR4, TMEM219, TNFRSF10C, TNKS2, TNPO1, TPM1, TPM2, TRAF1, TRAM1, TRAP1, TSC2, TSC22D1, TSPAN14, TSPO, TUBB3, TWIST2, TYK2, UBA5, UBE2D3, UNC119B, UNC13D, USP7, VTI1B, WDR18, WDR36, WDR6, WNT3, WNT7A, YWHAG, ZFAND4, ZFPM1, ZNF362, ZNF391, ZNHIT3, ZSCAN21
Column: LSA-2022-01609_TableS7.xlsx-S7-Unnamed_3

Genes (84): ACTMAP, ADAM19, ADAMTSL3, ANXA11, ATP13A2, ATP2C2, BCAR1, BLOC1S2, BTC, C1GALT1, CAMK1D, CCDC91, CCHCR1, CFDP1, CHI3L2, CHRNA3, CHRNA5, COL15A1, CROCC, CWF19L1, CYFIP2, DMPK, DMWD, DRAM2, DSP, EFCAB5, ERI1, FAM13A, FGD6, FLOT1, GIPR, GNA12, GPD2, GTF2I, HDAC4, HDAC7, HHIP, HLA-C, HLA-DQB1, HYKK, IREB2, ITGA1, ITPKC, KALRN, KANSL1, LEKR1, LEMD2, LIPC, MED24, MFAP2, MLLT6, MMP15, MOCS2, MSL1, MTCL1, NAV2, NPNT, NUPR1, PABPC4, PCGF2, PDE9A, PDGFD, POLR1H, POU5F1, PPP1CB, PPP1R18, PPP1R3B, RERE, RIN3, RSRC1, SCGB1A1, SFTPD, SGF29, SIX5, SSH2, TESK2, THSD4, TMEM219, TSC22D1, TSPAN14, TWIST2, ZDHHC18, ZNF391, ZSCAN21
Column: LSA-2022-01609_TableS3.xlsx-S3-Unnamed_3

Paper: PMC9795035
